Paper: PMC11407991
Source: Rummagene, which extracts columns of genes from supplementary tables. Genes are given as human symbols even where the study used another organism, and not in the table's order.

Column: mmc2.docx-2-Name
Genes (21): STON1-GTF2A1L, PRAME, FARP1, PRPF40B, KIT, RSBN1, EBP, CATSPERB, PSMD13, CSF1R, USP25, OR8U3, RTCB, PNPLA5, STON1, SHH, CYP4F8, PNPLA2, PTH2R, FARP2, PRPF40A
